Paper: PMC4350949
Source: Rummagene, which extracts columns of genes from supplementary tables. Genes are given as human symbols even where the study used another organism, and not in the table's order.

Column: 13336_2015_Article_17.nxml--Unnamed_0
Caption: A total of 1,36**2**  Gene symbols and numbers of overlapping hits identified by RNAi screensPHF2PHF3PLK3PLXNA2PNMA1POLD3PPANPPARAPPP1R14DPPP2R2DPQLC1PRKACAPSENENPSMD11PSMD14PTPN6PTPRNPTSRAB10RACGAP1RIOK3RP2RPL13ARPS14RPS20RPS4XRPS5RRP1BRUNX1SAMHD1SELPLGSF3A1SF3B1SIGMAR1SLC1A3SNRP70SUPT6HTCF7L2TNFRSF18TNK2TOPORSTRIM28VCPWTAPZNF154
Genes (42): ABCC10, APOBEC3G, ARTN, ATF1, ATP6AP1, ATP6AP2, ATP6V0B, ATP6V0C, ATP6V0D1, ATP6V1A, ATP6V1B2, B2M, BPTF, BUB3, C6orf62, CALCOCO2, CAMK2B, CCL13, CD81, CDC42BPA, CDKN2AIP, CFLAR, CLEC2B, CLIC4, CLK1, COPA, COPB2, COPG1, GATD3, LYSET, MAPK13, NUP98, NXF1, PGD, PRPF8, RAB5A, RNF44, RPS10, RPS16, STARD5, TRIM21, TSPOAP1

Column: 13336_2015_Article_17.nxml--Unnamed_2
Genes (44): CLOCK, COPB1, DAPK2, DCLRE1A, DCLRE1C, DHCR24, DLG5, DPF2, EIF2AK2, EIF4A2, EPHA7, EPHB2, ERCC4, FAU, FGFR2, FLNC, H2AC6, HRAS, IFIT5, IGSF1, IKBKE, IL17RA, IL1A, IRF2, ISG15, IVNS1ABP, JUN, KPNB1, KRTCAP2, MADD, MAP2K3, MAP3K12, MDM2, MED6, MFAP1, MPG, MYC, NR4A2, OSMR, P2RY12, PAGE5, PDGFRA, PIEZO1, SNU13

Column: 13336_2015_Article_17.nxml--Unnamed_4
Genes (45): PHF2, PHF3, PLK3, PLXNA2, PNMA1, POLD3, PPAN, PPARA, PPP1R14D, PPP2R2D, PRKACA, PSENEN, PSMD11, PSMD14, PTPN6, PTPRN, PTS, RAB10, RACGAP1, RIOK3, RP2, RPL13A, RPS14, RPS20, RPS4X, RPS5, RRP1B, RUNX1, SAMHD1, SELPLG, SF3A1, SF3B1, SIGMAR1, SLC1A3, SLC66A2, SNRNP70, SUPT6H, TCF7L2, TNFRSF18, TNK2, TOPORS, TRIM28, VCP, WTAP, ZNF154
